Source: Rummagene, which extracts columns of genes from supplementary tables. Genes are given as human symbols even where the study used another organism, and not in the table's order.

Genes (5): C4A, C3, C5, C6, C7
Column: IJBI2011-621905.nxml--Unnamed_0
Caption: **Table 1**  Success rate of segmentation with a sample of 75 imagesType of VertebraC3C4C5C6C7

Paper: PMC3149802
